Paper: PMC7733309
Gene lists read by software from the paper's tables and supplementary files (Rummagene). Names were converted to human gene symbols, whatever the organism studied; row order is not kept.

Column: medscimonit-26-e927476.nxml--Gene
Caption: as an internal control on the Applied Biosystems 7500 Real Time PCR system (Takara). **Table 1**  The primers used in this studyIL-6IL-10CXCL1CXCL2IL-1βIRF7IFIT3IFIT1Herc6Oasl2
Genes (7): CXCL1, CXCL2, IFIT1, IFIT3, IL10, IL6, IRF7
